Paper: PMC11462485
Gene lists read by software from the paper's tables and supplementary files (Rummagene). Names were converted to human gene symbols, whatever the organism studied; row order is not kept.

Column: main.nxml-Table_1-Name
Genes (15): ADIPOQ MAP1LC3A MT-ATP8 BNIP3 FABP4 DKK3 MT-ND1 MT-CO1 BNIP3L LRP6 LRP5 MT-CO2 LPL MT-ND2 MT-ATP6
